Gene lists read by software from the paper's tables and supplementary files (Rummagene). Names were converted to human gene symbols, whatever the organism studied; row order is not kept.

Genes (7): L3MBTL4, KCNIP4, CPEB2, SRBD1, MAPKAP1, PREP, KCNA10
Column: v1.xml-Table_1-Gene_symbol

Genes (6): TAC1, TACR1, TRPV1, P2RX3, TRPA1, TACR2
Column: v1.xml-Table_3-Gene_symbol

Paper: PMC13569760
